Paper: PMC7893126
Source: Rummagene, which extracts columns of genes from supplementary tables. Genes are given as human symbols even where the study used another organism, and not in the table's order.

Column: mmc1.docx-0-Gene
Caption: Multimedia component 1
Genes (6): DPP4, FTH1, GPX4, SLC7A11, SUV39H1, TFRC

Column: mmc1.docx-8-Gene
Caption: Multimedia component 1
Genes (196): ABCC3, ACP5, ADAM15, AKR1C3, ALDH1A1, AMBP, ANGPTL4, ANXA4, APMAP, APOE, APOL1, AQP3, ARLN, ATP11A, ATP1B1, ATP2B4, B2M, B3GNT4, B4GAT1, BCAM, BICD2, BMF, BMP1, BRINP1, BST2, BTN3A3, C1QL4, C1R, C1S, C1orf116, C3, CALR, CARD10, CASP7, CAVIN1, CCDC80, CD164, CD24, CD68, CDC50A, CDH6, CERCAM, CFH, CFI, CHPF2, COL4A5, COL6A1, CP, CPE, CPQ, CTSD, CUL3, DCBLD2, DDX17, DIP2C, DNAJA1, DNAJB1, DPP4, EDN1, EGLN3, EHD2, ELFN1, ELFN2, EPB41L1, EVC, F2R, FAM171A2, FAM32A, FAM3C, FBN1, FBXO9, FGB, FOLR1, FOXP4, FRMD4A, FSCN1, G3BP2, GAL3ST1, GALNT11, GBA1, GET1, GGH, GINM1, GNPTG, GPNMB, GRAMD4, GRN, H1-2, H2AC6, H2BC12, H2BC5, HABP2, HABP4, HEXB, HLA-B, HLA-F, HSPA1A, HSPA1B, HSPA8, HTRA1, IFI27, IFI44L, IFI6, IFIT1, IFITM1, IFITM10, IGFBP3, ITFG1, ITGA5, ITIH5, KCP, KIAA1671, L1CAM, LGALS9, LMBRD1, LMTK3, LPCAT1, MAF, MAPK8IP3, MEGF6, MESD, MGST1, MIMS2, MLLT11, MMP15, MMP2, MRFAP1L1, MXD4, NDRG1, NDRG4, NEFL, NEURL1B, NRBP2, NRP1, NTN4, OAS1, OAS2, OPN3, P4HA1, PAM, PARP9, PBXIP1, PCDHB2, PCYOX1, PDZK1, PKD2, PLXNA3, POGLUT2, PROS1, PSG9, PTPRB, PTPRU, RASSF2, RCN2, RHOB, RIT1, RNASET2, RRAGB, SEMA6A, SERINC2, SERPINH1, SETD7, SGCB, SLC17A5, SLC29A4, SLC2A3, SLC44A3, SLC6A8, SLC9D1, SLCO2B1, SMPDL3A, SOX4, SPP1, SSC5D, STC1, STMN3, STX12, SUMF1, TCN2, TCTN2, TFPI2, TFRC, TM4SF18, TM9SF2, TMEM59, TNFRSF10D, TNS1, TPM4, TPP1, TSC22D1, TSC22D2, TSPYL1, TUBA1A, ULBP2, ZNF629, ZSCAN31
